Paper: PMC6390996
Gene lists read by software from the paper's tables and supplementary files (Rummagene). Names were converted to human gene symbols, whatever the organism studied; row order is not kept.

Column: pbio.3000153.s011.xlsx-DE_human_1-day-List_of_Differentially_Expressed_genes_following_1-day_Pax3_induction_iPAX3_H9_cells
Caption: also differentially expressed in 1-day and 6-day iPax3 mouse cells, respectively (S3G Fig and **S4 Table**)  Common differentially expressed genes in mouse and human transcriptomic data (related to S3 Fig).(XLSX)  Click here for additional data file
Genes (742): MPPED2, EFEMP1, ASS1, IL17RD, INKA1, CLCN5, RAMP1, TRIM45, C4BPB, BEND7, FBLN5, PAX3, NCCRP1, KLHL23, SERINC5, CNN1, ANKRD13A, SLC39A11, SLC27A3, GREM2, GBX2, DUSP10, PLXNA2, DENND2C, GREM1, MYEF2, GAS2L3, HDIP1, GGT1, COL21A1, RGS5, CRMP1, CEP104, ARHGEF18, METRNL, TMEM200B, ARHGDIB, ARMH4, RGL1, TMEM88, STAR, PARM1, CCN1, RBMS3, TSHZ1, IL27RA, AP1S3, IGDCC3, IFI30, PLS1, ABO, ABHD17C, COL3A1, DYNLT3, CTSV, TLE4, FNIP2, BAMBI, ZMYND8, EPHB1, ACVRL1, FEZ1, MEF2C, CRACD, HELZ, HOXA10, SPARC, PRKAR2B, CXADR, NCOA4, LRRC4, SH3RF2, PIK3CB, P2RY1, GATA2, CDC14B, PKP2, HIPK2, SPON1, SLIT2, PBK, MFGE8, SAR1A, PCDH10, TEK, PFKP, CELF2, ADAMTS1, MTMR7, CYRIA, GNG2, MDFI, PLEKHG4B, PLEKHG1, KLHL13, RPRM, FIG4, CPED1, SH3BP5, MCF2L, NBEA, PPP1R14C, LRFN5, FABP5, TMT1A, DIP2C, DSC3, HTR1E, NXPH2, NUDT14, BMP6, CCDC183, SH3BGR, TGFB2, LAYN, PDGFRB, PREX2, CD83, GLIPR2, HLA-B, FAM184A, TNNT2, KANK1, SAMHD1, RAB11FIP4, CMTM4, NRP2, CD47, ZNF761, SCAPER, EFHD2, TMEM100, B3GNT7, KBTBD11, OCIAD2, EPHB3, PDE4DIP, SBK1, DPYSL5, GALNT12, TAGLN, HTRA1, HGF, RBM47, ACP3, BLVRA, PCDH18, SAMD4A, CYFIP2, PDGFRL, RPP25, S1PR3, FAM8A1, COL6A2, IFIT1, CDCA7L, ST3GAL1, LRRN2, ZNF185, COL11A1, ASRGL1, SLC22A23, RAB15, TNIK, NAALAD2, RAI2, EFR3B, TENT5A, NSUN7, ASH2L, SVEP1, PRKAG2, MYCL, REXO2, CRYAB, ATP6V0E2, GADD45G, KRABD2, CLSTN3, SEPTIN5, MICAL2, TBX4, HINT3, AS3MT, COL22A1, OPTN, TMEM106C, DAB2, PECR, SEPTIN3, MCRIP2, TMTC2, EIF4EBP1, MYH14, PPP1R3C, NDRG1, EFNB2, TENM4, MYOF, RSPO2, CYSTM1, ADAM19, CLU, NELL2, LNX2, HOXA1, THNSL2, STAMBPL1, CDH11, KLHL7, SMOC1, FGF7, MMRN2, PITX1, MMP15, SOCS3, GFRA3, WNT5A, FUCA1, SFT2D2, LAMA1, CREB3L1, ADGRL2, FN3K, CARD10, AGPAT4, MUSTN1, WFIKKN1, PXYLP1, ARHGEF35, COL23A1, HPSE2, RHOB, GALNT11, FLRT3, CD34, NGFR, MEIS1, KCNS3, ECHDC2, SUN2, FBXO25, ATF3, CLDN23, L1CAM, GLRX, GGA3, PLEKHM3, NEO1, KIFAP3, SMAD6, FMN2, MN1, PTN, L1TD1, TCEA3, MME, PRSS23, FBN1, LDB2, GBP4, CHRNA5, ST6GALNAC3, RCAN3, FLI1, ENHO, ARHGEF3, CALCOCO2, AKR1B15, RASA4, PDK1, FREM1, HOMER2, IFITM2, NABP1, SETBP1, FAIM, TRPS1, SHISAL1, DGCR6, ATP2B1, CSRP2, GALNT2, XYLT1, SYNPO2L, IGFBP3, FLT4, FLRT2, PEG10, SNCG, KIF5C, SARM1, PDZRN3, SECISBP2L, ETS2, ABAT, SKAP2, FOXF2, GNAZ, CDO1, SDHA, PRMT2IP, ATP23, SULF1, GRK3, CEP19, ADM, KDM6B, TFPI, STK33, SYT17, MXRA8, ARVCF, SPINT2, SLN, LMO4, EXOC6, LITAF, TM7SF2, UACA, TUBB4A, ARHGAP10, ADAMTS18, CCDC80, CAMK1, SLC23A2, GMPR, CERS1, EMB, SERINC3, PLTP, LGR4, TUB, OSBPL6, STX3, SLC45A4, PCDH7, DTX4, HES1, C1QTNF6, DLL1, GPC4, TMEM141, RTL6, COL6A3, SLC66A3, ARL4C, GALNT16, ZNF503, SORCS2, GNG7, SLC39A2, ACBD7, DESI2, GATA5, RAB35, UNC5B, MSI2, PPP1R15A, PLPP3, TMEM185A, TAX1BP1, PPM1B, GPHN, PRKCZ, ZFPM2, RUNX1T1, IRX2, BNC1, VWA5A, GATA6, ESAM, VEGFA, TLR4, RGPD5, CCPG1, RAB20, NTS, EIF4ENIF1, ERBB3, MATN2, SYTL5, COLEC12, C1orf21, HLX, NBPF9, GUCY1B1, EGFR, TMEM132B, RGS4, SERP2, GPRASP2, CRB2, ALCAM, KCNK1, UQCRC1, EPB41L3, TBC1D16, FBLN7, FGFBP3, COL1A1, HEY1, HOOK1, ZNRF3, MBNL2, GLCE, ADAMTS5, CHST11, SNAI2, APCDD1, PTS, VEGFC, STOM, GMDS, CD82, SPATA20, SLC25A30, MAPK13, FAM111A, CHSY3, CD70, LRRN4, NOSTRIN, KRT8, ERRFI1, RTN4R, WIPI1, RRAGD, PTGR3, ATP8A1, NID2, OSBPL10, EGLN3, BMP7, CITED2, GLT1D1, TRPT1, PKIG, S1PR5, LRATD2, TPM1, SLC2A3, TMEM169, ARHGAP42, RCSD1, FARP1, RESF1, SOSTDC1, PITX2, RAPGEF1, CACNA2D2, ZEB2, MSRB3, KLHL29, SCG3, CDON, C1S, ID1, SETDB2, TXNDC5, ATP7B, SDC4, CYTH3, S1PR1, SMARCA2, COL5A1, IGFBPL1, PPP4R4, RFLNA, ADAMTS20, PNMA8A, DACT1, RERG, CSF1, OLFML3, TMEM200A, GPR20, OAF, CA11, NRARP, SHISA3, C1RL, NEK5, GATM, HEY2, TSPAN33, SBSPON, RALGPS2, RNASE4, SLC8A1, TBC1D2B, SLC25A4, ZCCHC2, THEMIS2, PGM1, ZCCHC24, KRT19, CNTNAP2, DSE, TMEM170B, BPNT2, SOX8, MMP2, S100A10, MARVELD2, KHK, PITPNM2, NUP210, HAS2, AMIGO2, EEF1A2, CD248, DOP1B, FRMD4B, TGM2, BEX2, CCDC85A, UGT2B11, EPAS1, MYLK3, EPB41L4B, FHL2, FOSL2, ACTC1, CARMIL1, FAM241B, EDIL3, SLC4A4, RARRES2, SST, CHCHD7, ADGRG6, NMU, KITLG, KRT18, GATA4, TSPAN5, GJA1, MOB3B, NECTIN1, VLDLR, LRP11, RAB3B, ECE1, TCEAL2, ATL1, CPEB4, HOXA13, LRRC49, TRIB3, CEBPD, MYC, CDH20, ITGA8, DYRK3, ART4, MEIS2, HAND1, RAI14, SMAD7, FZD5, GPRC5B, CALCRL, SNX11, EBF3, KLF9, TUBB8, BTBD3, ANKRD33B, SULF2, DPYSL3, LEF1, JUN, ACSL1, SLC25A28, ZDHHC2, ACKR3, DSG2, OTULINL, THY1, MFHAS1, COG1, IGFBP5, VASN, PLOD2, BST2, PODXL, NAP1L2, NALF1, NKD1, BEND4, AFAP1L2, PTPRD, KCNN2, SLC1A3, TFRC, CD200, CYB5A, RHOU, MYBL1, DOK4, TANC2, PMP22, CHST2, COL26A1, SYNGR1, STON2, CEP170B, LRRC28, LRRC2, LSAMP, TMEM45A, DNAJA4, SAMD5, SMOC2, CDIN1, IFI6, PLCE1, SORT1, SMTNL1, ADGRA2, NCALD, PKDCC, FLVCR2, OLFM1, CDKL1, SCML1, CTR9, NTRK2, RAVER2, HAND2, OSBPL3, NECAB2, GPX3, RFLNB, EFNA5, EFHD1, PLP1, SLC28A2, FGFR2, RGS19, PABPC4L, FAM20C, BMAL1, CAVIN1, H2AJ, BMP5, RND2, GLDC, SLC7A8, MARCHF2, PLVAP, ATF7IP2, SOX6, DSC2, ACADL, CSRNP1, TIE1, TAL1, BTN2A2, CNMD, DACT3, STK32B, MLLT3, TPD52, MEST, DTNBP1, COL18A1, RHOBTB3, CRIPTO, ALPL, CCN4, ANXA1, H1-0, NPTX2, PVR, TAFA5, SDE2, SEMA6D, MYRF, ELOVL2, APLNR, FZD3, SIPA1L2, TNS1, FURIN, CPE, FAM171B, PPP2R2B, KDR, SOX7, MSX1, EPB41L1, SMTNL2, DIRAS1, AXL, HOXB2, ATRNL1, F2RL2, PCDH17, PELI1, COL1A2, TWSG1, ADAM12, SEMA4D, CD9, PRRX1, ATP13A3, BNC2, KLHL4, MAPRE2, DRC11, TNFRSF21, CHST15, LRIG1, TRANK1, PDGFC, NPC1, CCDC28B, GULP1, BMP2, COL6A1, ASNS, EPS8L2, CDH4, DRD2, GLS, RBM20, SLIT3, NEDD4L, INSR, WNT11, NBPF10, UBXN2B, TCF21, RPS6KA2, LGALSL, ITGA7, HVCN1, RNF175, JCAD, STK17A

Column: pbio.3000153.s011.xlsx-common_mouse_1-day_human_1-day-Common_Differentially_Expressed_genes_in_mouse_1-day_and_human_1-day_Pax3-induced_cells
Genes (60): COL1A2, PAX3, TGFB2, CRYAB, NPTX2, KRT18, EGLN3, CALCRL, KDR, TNS1, ITGA8, RERG, SMOC1, ADAMTS5, CD82, THNSL2, SULF1, IGFBP5, PRRX1, OSBPL10, PTN, NUP210, DSC2, MYC, ACVRL1, GBP4, MDFI, PCDH7, TPD52, BAMBI, PMP22, DRD2, CDON, PODXL, SOX8, ENHO, DTX4, PLEKHG1, CNTNAP2, PITX1, SPON1, PKP2, TBX4, GALNT12, GATA4, RPRM, LRIG1, SLC2A3, CCN4, NELL2, LRRN4, COL6A3, NGFR, FBLN7, GMPR, FREM1, PEG10, PARM1, TANC2, NRP2

Column: pbio.3000153.s011.xlsx-common_mouse_6-day_human_1-day-Common_Differentially_Expressed_genes_in_mouse_6-day_and_human_1-day_Pax3-induced_cells
Genes (380): GPRC5B, RGS5, CDH20, FABP5, DPYSL3, SMARCA2, ANXA1, RUNX1T1, MICAL2, H2AJ, GATA2, L1TD1, FLRT2, NEDD4L, ANKRD33B, CAMK1, GBX2, PRRX1, TMEM88, TMEM169, TUB, NELL2, MSRB3, GATM, RND2, FBLN7, FUCA1, TNIK, KLF9, SYNPO2L, RGS4, SHISA3, PCDH10, DLL1, HOMER2, EBF3, SLC39A11, EMB, MMRN2, MOB3B, CRB2, RCAN3, APCDD1, MAPK13, PVR, STX3, SEPTIN3, CHST15, CELF2, CSRP2, LRRN4, DIP2C, CD82, PODXL, MBNL2, HLX, SLC7A8, EDIL3, PREX2, FBN1, BMP7, KDR, LRRC4, SECISBP2L, GREM1, SMAD7, VLDLR, DAB2, ADAMTS5, SLC4A4, TSPAN33, CLSTN3, SULF1, CALCRL, CHRNA5, BLVRA, FEZ1, CYRIA, GATA4, ZFPM2, TPM1, MEIS2, THY1, SLC2A3, MYH14, PCDH7, HEY2, SOCS3, MCF2L, FAM20C, GLRX, CD9, KCNN2, PPP1R14C, KLHL13, GLDC, TRPT1, GATA5, BNC2, LRRN2, SLC22A23, IFITM2, IGFBPL1, S1PR3, NTRK2, ID1, ASNS, ITGA8, HOXB2, S1PR1, HOOK1, L1CAM, SH3BP5, TEK, KLHL7, CRYAB, COL23A1, ITGA7, CPEB4, MYLK3, HAND2, CARD10, F2RL2, FGFR2, MAPRE2, NID2, LRRC2, FOXF2, METRNL, MTMR7, RNASE4, CPE, GMPR, KANK1, ZDHHC2, ANKRD13A, PTPRD, PLTP, DIRAS1, SPARC, CDCA7L, STOM, MARVELD2, EFEMP1, PTN, RAVER2, TMEM200A, ADAMTS1, SMAD6, SYNGR1, RAB20, UNC5B, BTN2A2, SOX8, LEF1, TMTC2, S1PR5, SLIT2, NPTX2, SH3BGR, SDC4, PDGFC, LRATD2, AFAP1L2, CACNA2D2, MYOF, ACADL, RSPO2, DACT1, NAP1L2, SNX11, GJA1, RHOU, CNMD, CAVIN1, DSG2, SEPTIN5, CYSTM1, MME, MSX1, KHK, PPP4R4, C1QTNF6, TAFA5, CLCN5, RAB11FIP4, INKA1, SOX6, NCALD, LGALSL, PKDCC, GATA6, PARM1, GFRA3, DNAJA4, TSHZ1, SLC66A3, BMP5, ATP6V0E2, COL1A2, SLIT3, RBMS3, CDC14B, ZCCHC24, DACT3, ERBB3, COL6A3, SMOC2, COL3A1, TAL1, CD47, AXL, COL11A1, CSF1, CARMIL1, TAGLN, FLT4, DYNLT3, DTX4, ATF7IP2, EGLN3, CRIPTO, TSPAN5, IL27RA, FOSL2, GRK3, HELZ, OCIAD2, RAB3B, SLC28A2, SNCG, COL18A1, TANC2, ARHGDIB, GGT1, FHL2, MDFI, WNT5A, ADM, PKIG, GALNT12, LRP11, EXOC6, ASRGL1, GLT1D1, KBTBD11, KIF5C, LRIG1, PLEKHG1, PAX3, KRT19, PLCE1, IGFBP5, ATP13A3, RPRM, COLEC12, GPC4, ERRFI1, TMEM170B, OSBPL10, EPAS1, IGFBP3, PGM1, SERP2, DSC3, PDGFRL, TNNT2, PRSS23, VEGFC, CHST2, TNS1, TMEM100, ARVCF, BEX2, ECHDC2, NUP210, HAND1, STK32B, CDON, MCRIP2, PTGR3, CLU, COL6A1, TPD52, EFHD2, PNMA8A, NRARP, GULP1, STAMBPL1, XYLT1, BMP2, HTRA1, TRPS1, COL6A2, SORCS2, GAS2L3, LDB2, IFI30, IGDCC3, ALCAM, CDH11, MEST, RTN4R, NAALAD2, KCNS3, ENHO, APLNR, RAI2, CCN4, CD200, COL22A1, HAS2, HEY1, EFHD1, MPPED2, HOXA1, SLC8A1, ABAT, FGF7, PDGFRB, CCN1, GLIPR2, GALNT2, ELOVL2, TUBB4A, ADAM12, TRANK1, FBLN5, NKD1, NGFR, RBM20, ACSL1, COL5A1, ACTC1, FLRT3, CNTNAP2, SPINT2, GNAZ, EGFR, CMTM4, RERG, TCF21, PLOD2, P2RY1, ATP7B, MARCHF2, CHST11, IL17RD, SYTL5, BAMBI, ALPL, HVCN1, CITED2, LAMA1, GPHN, GBP4, CYFIP2, FAM111A, FMN2, TGM2, PCDH18, LSAMP, ST3GAL1, B3GNT7, MYC, GADD45G, SEMA6D, PDE4DIP, DPYSL5, ATP8A1, PKP2, PPP2R2B, MEF2C, TLR4, CDO1, DOK4, PRKCZ, FAM184A, RAB15, CREB3L1

Column: pbio.3000153.s016.xlsx-Fig_S3E-symbol
Caption: DNA was visualized using Hoechst 33342. Bar: 5 μm. Numerical values are available in **S1 Data**  Numerical values underlying the summary data displayed in this study.(XLSX)  Click here for additional data file
Genes (739): CRMP1, BNC2, PRKCZ, NRARP, CHST11, DLL1, LRP11, NMU, KDR, INSR, ARVCF, GPX3, ANKRD13A, RAVER2, ELOVL2, CNMD, FGFR2, EIF4ENIF1, CALCRL, STK32B, RBM47, ARHGAP10, ZEB2, EPB41L4B, GATA6, CDCA7L, ST6GALNAC3, NPTX2, MATN2, ABO, KCNS3, OAF, TFPI, ZDHHC2, EFEMP1, TCEA3, FEZ1, PEG10, SMTNL2, SLC4A4, TANC2, RGPD5, BMP5, ART4, ACBD7, GREM2, CLU, ANXA1, FAM20C, C1QTNF6, NPC1, SYNPO2L, BLVRA, DESI2, RARRES2, TAL1, CELF2, ATP7B, SPON1, CERS1, MFHAS1, GATA4, DSE, EFHD2, SYNGR1, GLIPR2, CA11, PCDH10, EFNA5, FBLN5, HAS2, IL17RD, PPP2R2B, IFIT1, LRRN2, EPHB1, DPYSL5, LAYN, VASN, PCDH7, MDFI, COL23A1, TENT5A, GULP1, SMTNL1, MOB3B, SNAI2, TMEM106C, LMO4, INKA1, LGR4, PDZRN3, MCF2L, SPARC, NCOA4, PDE4DIP, DACT1, L1CAM, MYH14, MEIS1, BMAL1, MFGE8, IRX2, SNX11, C1orf21, CTSV, OSBPL10, CAVIN1, CD248, GPRASP2, KDM6B, RFLNB, NTRK2, CD70, GRK3, RFLNA, MEST, HINT3, TMTC2, COL1A2, WNT5A, CRB2, TEK, STK33, COLEC12, RPS6KA2, KBTBD11, PRKAR2B, NEDD4L, DSC3, TFRC, SOSTDC1, FLI1, GALNT11, SARM1, SLC22A23, TBC1D16, XYLT1, AS3MT, NAALAD2, ZNF185, RASA4, FAIM, SLC25A30, EPHB3, HOXA1, DOK4, SLIT3, ASH2L, TGFB2, ADAM12, FBN1, SERINC5, FGF7, COL6A1, THNSL2, CYSTM1, MME, COL22A1, SECISBP2L, KLHL7, P2RY1, EGFR, PXYLP1, TPM1, JUN, LRRN4, NCALD, GBX2, RHOB, UQCRC1, GLS, KLHL4, GPR20, PMP22, FMN2, PPP1R3C, CCN1, ERBB3, NALF1, SKAP2, SMAD7, SLC28A2, FOSL2, DSC2, LNX2, CD200, ATP2B1, SYT17, TLR4, CSF1, OLFML3, EXOC6, SOCS3, EMB, NDRG1, PITX1, SAMD5, CDIN1, TGM2, CDO1, GNG2, H1-0, SLC45A4, HOOK1, IFI30, SDE2, DIRAS1, ZFPM2, GLCE, FBLN7, TRANK1, FHL2, CACNA2D2, MLLT3, ATL1, GGA3, CRACD, NUDT14, ADGRL2, GREM1, PKP2, THEMIS2, UBXN2B, HPSE2, SBK1, KRT18, TMEM200B, RAB3B, PTPRD, PKDCC, HAND2, PRMT2IP, ECE1, CYRIA, FLVCR2, PNMA8A, RAB20, TNNT2, CXADR, SLIT2, TMEM100, LRRC4, ARHGEF3, FURIN, SLN, ARHGEF35, SYTL5, MXRA8, EDIL3, TRIM45, TMEM185A, SUN2, VEGFC, HDIP1, OPTN, TENM4, PTN, BAMBI, GJA1, HLA-B, LEF1, GLRX, RCAN3, RGS5, ARL4C, ADGRA2, COL21A1, CHSY3, KRT8, PELI1, LRRC2, ITGA7, RALGPS2, GMDS, OSBPL3, TXNDC5, PFKP, IGFBPL1, BST2, SMOC1, DYNLT3, OSBPL6, CDH11, COL26A1, ZCCHC2, PLOD2, SOX8, TPD52, VLDLR, CTR9, PLP1, SMARCA2, OCIAD2, SHISA3, ZNF503, CLSTN3, SDHA, MYBL1, FAM241B, CDON, RAB15, NCCRP1, AFAP1L2, FAM184A, MYC, ACTC1, AGPAT4, ETS2, SULF2, MAPRE2, SPINT2, F2RL2, NABP1, NECAB2, PCDH17, PPP4R4, TUBB4A, TUB, CHST2, KLHL29, DOP1B, EGLN3, GNAZ, FAM8A1, SORCS2, HEY1, CHST15, L1TD1, SERINC3, CPE, LITAF, SMAD6, GALNT12, S1PR1, KIFAP3, SH3BP5, ACADL, TCEAL2, TM7SF2, ATF3, UGT2B11, CARD10, COL3A1, EIF4EBP1, BMP6, GGT1, NTS, SCG3, PARM1, DIP2C, COL5A1, PVR, BTN2A2, SLC2A3, FLRT2, EBF3, PECR, SDC4, RGS19, COL11A1, GLDC, GPC4, TUBB8, SMOC2, SLC8A1, RBMS3, SH3BGR, ST3GAL1, ESAM, DYRK3, LRATD2, DNAJA4, ACSL1, DACT3, CARMIL1, S1PR5, PLXNA2, APCDD1, MEIS2, FABP5, IL27RA, TLE4, SLC27A3, SNCG, SEMA4D, ATF7IP2, TCF21, AP1S3, DTNBP1, BEX2, CEP104, HELZ, FAM171B, DENND2C, SFT2D2, KRABD2, EPAS1, GUCY1B1, SORT1, TMEM132B, CPED1, RAMP1, PLTP, RGS4, RCSD1, DGCR6, ASNS, MSI2, RPRM, GATM, PITPNM2, STX3, BPNT2, VWA5A, SHISAL1, PLCE1, PLEKHG1, EEF1A2, ADAMTS18, CD9, KCNN2, EFNB2, PDGFRB, GNG7, PPP1R14C, CEP19, GBP4, FUCA1, KITLG, CALCOCO2, NGFR, LDB2, ATP13A3, ZMYND8, ACP3, RUNX1T1, MAPK13, PITX2, RAI14, TMEM170B, TRPT1, ASRGL1, CEP170B, CCPG1, IFI6, SIPA1L2, ID1, RRAGD, PTGR3, HLX, TRIB3, ALCAM, LRIG1, MEF2C, RND2, SCML1, FNIP2, CD83, TAGLN, CLDN23, EPB41L3, NOSTRIN, JCAD, PREX2, REXO2, THY1, OLFM1, DAB2, ADAMTS1, SAR1A, DRD2, BEND4, RPP25, FIG4, CYTH3, LAMA1, GAS2L3, ADAM19, LRFN5, RTL6, MSRB3, RERG, AMIGO2, MTMR7, FBXO25, DPYSL3, ARHGEF18, STAMBPL1, HOMER2, ENHO, STOM, FREM1, SOX6, PIK3CB, CD82, TSPAN5, DRC11, PODXL, MMP2, PDK1, STK17A, BMP7, GALNT16, C1S, CSRP2, TSPAN33, SAMD4A, ATP8A1, ADAMTS5, KIF5C, FLRT3, S100A10, NKD1, SULF1, TBX4, HEY2, APLNR, SETBP1, MICAL2, HOXA10, CMTM4, ABAT, TWSG1, COL18A1, CDC14B, ACVRL1, SEMA6D, WIPI1, C4BPB, GMPR, COL6A2, EFHD1, HES1, NUP210, METRNL, H2AJ, TMEM169, MN1, PRKAG2, ATP6V0E2, EFR3B, EPB41L1, KRT19, PLPP3, NEO1, PDGFRL, PLVAP, TAX1BP1, CD34, MMRN2, GALNT2, CCDC85A, RGL1, FARP1, FAM111A, ADGRG6, MARVELD2, PPP1R15A, GFRA3, STON2, S1PR3, NBPF9, BMP2, PGM1, TNFRSF21, RESF1, PAX3, SLC39A11, CCDC183, RAPGEF1, BEND7, NAP1L2, CHCHD7, CREB3L1, HOXA13, TIE1, CHRNA5, NELL2, ZCCHC24, COG1, MPPED2, CITED2, KANK1, RSPO2, OTULINL, CLCN5, COL6A3, PBK, GPRC5B, KLHL23, GADD45G, ZNF761, TMEM200A, ABHD17C, NEK5, LGALSL, CDKL1, LRRC28, PPM1B, PABPC4L, TBC1D2B, NBEA, ANKRD33B, WFIKKN1, WNT11, PRRX1, ALPL, BTBD3, FOXF2, HTR1E, MSX1, TNS1, SH3RF2, AKR1B15, FN3K, ZNRF3, ADM, MUSTN1, CRYAB, GATA5, CDH4, FZD3, RHOBTB3, TAFA5, STAR, PKIG, TNIK, PLEKHG4B, RAI2, DUSP10, SBSPON, ARMH4, VEGFA, RBM20, TMEM88, CSRNP1, ITGA8, HVCN1, ACKR3, TMEM141, MCRIP2, GATA2, CPEB4, KCNK1, CYFIP2, NXPH2, SLC25A4, BNC1, TMT1A, ADAMTS20, HGF, LSAMP, IGDCC3, ATRNL1, SAMHD1, PRSS23, RTN4R, GPHN, NID2, IGFBP5, EPS8L2, IFITM2, CNTNAP2, NBPF10, LRRC49, MYLK3, FLT4, PCDH18, RNASE4, KLHL13, SPATA20, COL1A1, SLC39A2, KHK, SLC66A3, RAB11FIP4, CCN4, C1RL, UNC5B, SOX7, PTS, SLC25A28, CD47, FRMD4B, CCDC28B, TMEM45A, PLEKHM3, DTX4, CDH20, SERP2, RNF175, TRPS1, PLS1, ECHDC2, SCAPER, MYCL, SLC23A2, SLC1A3, SST, DSG2, ASS1, GLT1D1, MYOF, SLC7A8, HIPK2, ERRFI1, AXL, SVEP1, B3GNT7, KLF9, HTRA1, UACA, CRIPTO, PDGFC, TSHZ1, ATP23, CEBPD, CNN1, FGFBP3, MYEF2, FZD5, SETDB2, MBNL2, MMP15, IGFBP3, NECTIN1, CYB5A, CCDC80, MYRF, ARHGAP42, HAND1, RHOU, HOXB2, ARHGDIB, NSUN7, RAB35, CAMK1, NRP2
